Paper: PMC12881404
Gene lists read by software from the paper's tables and supplementary files (Rummagene). Names were converted to human gene symbols, whatever the organism studied; row order is not kept.

Column: 41598_2026_35194_MOESM2_ESM.xlsx-Table_S1-Supplementary_Table_S1_The_primer_sequences_used_for_the_real-time_PCR_experiments_in_this_study
Genes (8): GAPDH GPX1 GPX4 GPX7 PRDX3 PRDX6 SOD1 SOD2
